Paper: PMC8798007
Source: Rummagene, which extracts columns of genes from supplementary tables. Genes are given as human symbols even where the study used another organism, and not in the table's order.

Column: tcr-09-02-466.nxml--Transcription_factor
Caption: (P=2.03e-6) were the most significant molecules in the transcription factor analysis, as shown in **Table 5**  Transcription factor analysis of genes co-expressing with PI3 or HLA-DOBIRF1SPI1NFICELF1FOSFOSBJUNJUNBJUND
Genes (9): FOSB SPI1 JUN IRF1 FOS ELF1 JUND JUNB NFIC
